Paper: PMC12470004
Gene lists read by software from the paper's tables and supplementary files (Rummagene). Names were converted to human gene symbols, whatever the organism studied; row order is not kept.

Column: foods-14-03232.nxml-Table_1-Sensor_Name_1
Genes (5): RPS16, RPS17, RPS15, RPS18, RPS13
